Source: Rummagene, which extracts columns of genes from supplementary tables. Genes are given as human symbols even where the study used another organism, and not in the table's order.

Genes (22): ARRDC4 CHSY3 COX6C DES DMPK ELP3 FNBP1 INTS10 KCTD20 KITLG LDB3 OSTM1 PFN2 POPDC2 RAB2A RAB3GAP2 RPS6KA1 SCRN1 SLC4A3 TNFRSF10A TNKS ZNF185
Column: 1756-8935-6-18.nxml--Gene_RNA_symbols
Caption: real-time quantitative PCR (qPCR) [see Additional file 4: Figure S3]. As seen in Table **1**  Genes and miRNAs significantly associated with the presence of trisomy 8DESCHSY3EDNRAcCRYABcKCTD20SCRN1POPDC2LDB3ZNF185LRP12cAGPAT6cENTPD4cRAB3GAP2COX6CTNFRSF10AMIR151FNBP1TNKSRAB2ASLC4A3ELP3OSTM1DMPKPFN2SNORD115-32RPS6KA1INTS10CASP4dARRDC4KITLGCPXM2dMIR424

Paper: PMC3704342
